Gene lists read by software from the paper's tables and supplementary files (Rummagene). Names were converted to human gene symbols, whatever the organism studied; row order is not kept.

Genes (12): CCNE1, TCEAL1, MME, RB1, CCND3, PWWP3A, CCND2, FOXP1, BCL2, SKP2, CD5, CCNB1
Column: bmi-2007-403.nxml--Protein
Caption: Prognostic Significance of Immunophenotypic Cellular Differentiation Markers (**Table 1**)  Review of prognostic phenotypic markers in diffuse large B-cell lymphoma; cut-off levels according to varying reports in the literature. Note the broad range of cut-off levels appliedBaxBcl-2Bcl-6CD5CD10CD44s & v6CDK1 & 2CCNB1CCND2CCND3CCNEFOXP1Ki-67Mcm2Mdm2MUM-1p21p27p53pRbSKP2Survivin

Paper: PMC2717807
